Paper: PMC12120721 (part 2 of 2)
Gene lists read by software from the paper's tables and supplementary files (Rummagene). Names were converted to human gene symbols, whatever the organism studied; row order is not kept.

Column: ADVS-12-2411752-s001.xlsx-Data_S15-Data_S15_DEGs_in_ESR1_SMC_ecotypes_Invaginate_env_vs_UM_niche
Genes (75): ACSL5 ADRA2C APCDD1 ASIC2 CA12 CALR CCDC80 CD24 CFL1 CHRDL2 CITED2 CKB CLU COL16A1 COL1A1 COL27A1 COLEC12 CPXM1 CXCL12 DST ECRG4 EMILIN1 ESR1 FADS2 FKBP4 GADD45G GAL3ST3 GAPDH HIF3A HLA-C HPCAL1 IGFBP2 IGFBP4 IGFBP5 IGFBP6 IRAG1 ITM2B ITPK1 KCNG1 LAMA4 LEFTY2 LONRF2 LTBP2 LY6E MDK MIF MMP11 MRGPRF MYL6 MYL9 NFE2L1 PABPN1 PBX1 PFN1 PGR POSTN PPM1K PPP2R2C PRELP RASD1 RPL36 RPLP1 RPS10 RPS26 RPS28 RPS5 RPS9 SCGB1D2 SELENOM SFRP4 THY1 TMEM120B TUBA1A TUBB ZBTB38

Column: ADVS-12-2411752-s001.xlsx-Data_S16-Unnamed_3
Genes (100): ADAM12 ADAM17 ADAM23 APOA1 BMP2 BMP4 BMP6 BMP7 BMP8B BTLA C3 CADM1 CCL14 CCL19 CCL20 CCL5 CDH1 CLCF1 COL18A1 COL1A1 COL4A1 CSF1 CSF3 CTSG CXCL10 CXCL11 CXCL12 CXCL14 CXCL3 DHH DKK2 DLL3 DLL4 EDN1 EFNA1 EFNA5 EFNB1 EFNB2 ESAM F11R FGF12 FGF2 FN1 GDF15 GDF5 GDF7 ICAM3 IHH IL10 IL11 IL15 IL17B INHBA ITGB7 JAG2 LAMA1 LAMA2 LAMC2 LAMC3 LEFTY2 LRRC4B LTB MMP9 NAMPT NCAM1 NGF NPW NRG1 NTF3 NUCB2 OMG PCDHB15 PDGFA PENK PGF PLAU PYY RELN REN ROBO2 RSPO1 RSPO3 SCGB3A1 SDK2 SEMA3A SEMA3B SEMA4D SERPINA1 SERPINE1 SFRP2 SPP1 TF TIGIT TNC TNFSF10 TRH VCAM1 WNT10B WNT4 WNT9A

Column: ADVS-12-2411752-s001.xlsx-Data_S16-Unnamed_5
Genes (65): ACVR1 ACVR2B ATP6AP2 BMPR1A BMPR1B CADM1 CCR1 CD36 CDH1 CSF1R CXCR4 DDR1 DLG3 EDNRA EGFR EPHA7 EPHB3 ERAP1 ERBB2 ERBB3 ESAM F11R F2R FGFR1 FZD1 FZD2 IL10RB IL17RB IL2RB IL6ST INSR ITGA5 ITGA6 ITGAL ITGAV ITGB1 ITGB8 LGR4 LPAR2 LRP1 LRP2 LRP6 LTBR NECTIN2 NEO1 NOTCH2 NOTCH3 NRP1 NTRK3 OGFR OPRK1 PDGFRB PIGR PLXNA3 PLXNB2 PTCH1 PTCH2 PTK7 PTPRF RPSA SDC4 SORT1 TNFRSF10B TNFRSF14 TNFRSF1B

Column: ADVS-12-2411752-s001.xlsx-Data_S17-Unnamed_3
Genes (100): ADAM12 ADAM17 ADAM23 ARF1 BMP4 BMP6 BTLA C3 CCL14 CCL19 CDH1 CDH23 COL18A1 COL1A1 COL4A1 CSF1 CSF3 CTSG CXCL11 CXCL12 CXCL14 CXCL3 DHH DKK2 DLL3 EDN1 EFNB1 EFNB2 ESAM F11R FN1 GAS6 GDF5 GDF7 GDNF HGF HSP90B1 ICAM3 IHH IL10 IL11 IL15 IL16 IL17B ITGAM ITGB7 JAG2 LAMA1 LAMA2 LAMC2 LAMC3 LEFTY2 LRRC4B LTB MMP9 NAMPT NCAM1 NGF NLGN2 NPFF NRG1 NRTN NTF3 NUCB2 OMG PCDH10 PCDHB15 PDGFA PENK PGF PLAT PLAU PTH2 PYY RELN REN ROBO2 RSPO1 SCGB3A1 SDK2 SELP SEMA3A SEMA3B SERPINA1 SERPINE1 SERPINE2 SERPING1 SFRP2 SPP1 TF TFPI TIGIT TNC TRH UTS2 VCAM1 VEGFC WNT4 WNT9A XCL1

Column: ADVS-12-2411752-s001.xlsx-Data_S17-Unnamed_5
Genes (60): ACKR3 ACVR1B ADRA2C ATP6AP2 AXL BMPR1A BMPR2 CCR5 CD4 CSF1R CXCR4 DERL1 DLG3 DLG4 EDNRA EPHB4 ERAP1 ERBB2 ESAM F2R FLT4 FZD2 GFRA2 HHIP ICAM1 IL10RB IL17RB IL2RB IL6ST INSR ITGA5 ITGAE ITGB1 ITGB2 ITGB8 ITPR3 JAM2 LPAR1 LRP1 LRP6 LTBR NCAM1 NECTIN2 NOTCH3 NRP1 NRXN2 NTRK3 OGFR PDGFRB PLD2 PTCH1 PTH1R PTK7 PTPRF RPSA SELPLG SORT1 TFRC TNFRSF14 TNFRSF1B

Column: ADVS-12-2411752-s001.xlsx-Data_S18-Unnamed_3
Genes (100): ADAM12 ADAM23 BMP2 BMP6 BMP7 BTLA C3 CALM3 CCL19 CCL20 CCL22 CD40LG CLCF1 COL18A1 COL1A1 COL4A1 CSF1 CSF3 CTSG CXCL11 CXCL12 CXCL14 CXCL3 DHH DKK2 DLL3 EDN1 EFNB1 EFNB2 ESAM FN1 GAS6 GDF5 GDF7 GDNF GREM1 HGF HSP90B1 ICAM1 ICAM3 IHH IL10 IL11 IL15 IL17B ITGAM JAG2 LAMA1 LAMA2 LAMC2 LEFTY2 LRRC4B LTB MMP9 NAMPT NCAM1 NECTIN1 NGF NLGN2 NPNT NRG1 NRTN NTF3 NXPH3 OMG PCDH10 PCDHB15 PDGFA PENK PGF PLAT PLAU PTH2 PYY RARRES2 RELN REN RSPO1 SCGB3A1 SDK2 SELP SEMA3A SERPINA1 SERPINE1 SERPINE2 SERPING1 SFRP2 SPN SPP1 TF TFPI TIGIT TNC TNFSF18 TRH VCAM1 VEGFC VWF WNT4 WNT9A

Column: ADVS-12-2411752-s001.xlsx-Data_S18-Unnamed_5
Genes (60): ACKR3 ACVR2B ADRA2C ATP6AP2 AXL BMPR1A BMPR2 CMKLR1 CSF1R CXCR4 DERL1 DLG4 EDNRA EPHB4 ERBB2 ESAM F2R FLT4 FZD2 GABBR1 GFRA2 HHIP ICAM1 IL10RB IL17RB IL2RB IL6ST INSR ITGA11 ITGA5 ITGAV ITGB1 ITGB2 KDR LRP1 LRP6 LTBR MYLK NCAM1 NECTIN1 NECTIN2 NOTCH3 NRP1 NRXN2 NTRK3 OGFR PDGFRB PTCH1 PTH1R PTK7 PTPRF RPSA SELPLG SIGLEC1 SORT1 TFRC TNFRSF14 TNFRSF18 TNFRSF1B VCAM1

Column: ADVS-12-2411752-s001.xlsx-Data_S19-Unnamed_3
Genes (100): ADAM12 ADAM17 ADAM23 ANGPT1 BMP4 BMP6 BTLA C3 CCL14 CCL17 CCL19 CCL22 CD40LG CLCF1 COL18A1 COL1A1 COL4A1 CSF1 CSF3 CTSG CXCL11 CXCL12 CXCL14 CXCL3 DHH DKK1 DKK2 DLL3 DLL4 EDN1 EFNB1 ESAM F11R FN1 GAS6 GDF5 GDF7 GREM1 HSP90B1 ICAM3 IHH IL10 IL11 IL16 IL17B ITGAM ITGB7 JAG2 JAM2 LAMA1 LAMA2 LAMC2 LAMC3 LEFTY2 LIF LRRC4B MDK MMP9 NAMPT NCAM1 NGF NPNT NRG1 NTF3 OMG PDGFA PDGFD PENK PGF PTH2 PYY RELN REN RSPO1 SCGB3A1 SDK2 SEMA3A SEMA3B SEMA3E SEMA5A SERPINA1 SERPINE1 SERPINE2 SERPING1 SFRP2 SLIT2 SPN SPP1 TF TFPI TIGIT TNC TNFSF18 TNFSF4 TRH VCAM1 VEGFC WNT10B WNT4 WNT9A

Column: ADVS-12-2411752-s001.xlsx-Data_S19-Unnamed_5
Genes (62): ACKR1 ACKR3 ACVR2B ADRA2C ATP6AP2 AXL BMPR1A BMPR2 CCR5 CD4 CSF1R CXCR4 DLG3 EDNRA EPHB4 ERBB2 ESAM F2R FLT1 FLT4 FZD1 FZD2 GABBR1 HHIP ICAM1 IL10RB IL17RB IL6ST INSR ITGA5 ITGB1 ITGB2 ITGB8 JAM2 LPAR1 LRP1 LRP6 MET NCAM1 NECTIN2 NOTCH3 NRP1 NTRK3 OGFR PDGFRB PLXND1 PTCH1 PTH1R PTK7 PTPRB PTPRF ROBO4 RPSA SDC2 SIGLEC1 SORT1 TIE1 TNFRSF14 TNFRSF18 TNFRSF1B TNFRSF4 VCAM1

Column: ADVS-12-2411752-s001.xlsx-Data_S20-Unnamed_3
Genes (100): ADAM12 ADAM17 ADAM23 AGT ANGPTL1 BMP4 BMP6 BTLA C3 CALM3 CCL19 CCL20 CCL22 CCL5 CD40LG CDH2 CLCF1 COL18A1 COL1A1 COL4A1 CSF1 CSF3 CTSG CXCL11 CXCL12 CXCL14 CXCL3 CXCL9 DKK2 DLL3 EDN1 EFNB1 EFNB2 EFNB3 ESAM F11R FN1 GDF15 GDF5 GDF7 GDNF GREM1 HGF HLA-F ICAM3 IHH IL10 IL11 ITGAM JAG2 JAM2 LAMA1 LAMA2 LAMC2 LAMC3 LEFTY2 LRPAP1 LRRC4B MDK MMP9 NAMPT NCAM1 NGF NLGN2 NPNT NRG1 NRTN NTF3 NUCB2 NXPH3 OMG PCDHB15 PDGFA PENK PGF PLAU PTH2 PTHLH PYY RELN REN RSPO1 SCGB3A1 SDK2 SELP SEMA3A SERPINA1 SERPINE1 SERPING1 SFRP2 SLIT2 SPP1 TF TFPI TIGIT TNC TRH VCAM1 VEGFC WNT4

Column: ADVS-12-2411752-s001.xlsx-Data_S20-Unnamed_5
Genes (54): ACVR2B ADRA2C AGTR2 ATP6AP2 BMPR1A BMPR2 CD44 CD8A CDH2 CSF1R CXCR4 DERL1 DLG3 EDNRA EPHB4 ERAP1 ERBB2 ESAM F2R FZD2 GFRA2 GPC1 IL10RB IL6ST INSR ITGA5 ITGAV ITGB1 ITGB2 JAM3 KDR LRP1 LRP6 MYLK NCAM1 NECTIN2 NGFR NOTCH3 NRP1 NRP2 NRXN2 OGFR PDGFRB PTCH1 PTH1R PTPRF RPSA SDC2 SELPLG SORT1 TEK TNFRSF14 TNFRSF1B VCAM1

Column: ADVS-12-2411752-s001.xlsx-Data_S21-Unnamed_3
Genes (100): ADAM12 ADAM17 ADAM23 BMP4 BMP6 BTLA C3 CADM1 CALM3 CCL19 CCL20 CCL22 CCL5 CDH1 CDH2 COL18A1 COL1A1 COL4A1 CSF1 CSF3 CTSG CXCL11 CXCL12 CXCL14 CXCL3 CXCL9 DKK2 DLL3 EDN1 EFNB1 EFNB2 EFNB3 ESAM FGF1 FGF22 FGF7 FN1 GAS6 GDF5 GDF7 HGF HLA-F ICAM3 IHH IL10 IL11 JAM2 LAMA1 LAMA2 LAMC2 LAMC3 LEFTY2 LRRC4 LRRC4B LTB MMP9 NAMPT NCAM1 NGF NLGN2 NPNT NRG1 NRTN NTF3 NXPH3 OMG PCDHB15 PDGFA PENK PGF PLAU PTH2 PTHLH PYY RELN REN ROBO2 RSPO1 SCGB3A1 SDK2 SELP SEMA3A SEMA3B SEMA5A SERPINA1 SERPINE1 SERPINE2 SERPING1 SFRP2 SPP1 TF TFPI TIGIT TNC TRH VCAM1 VEGFC VWF WNT4 WNT9A

Column: ADVS-12-2411752-s001.xlsx-Data_S21-Unnamed_5
Genes (60): ACVR1B ADRA2C ATP6AP2 AXL BMPR1A BMPR2 CADM1 CCR7 CD44 CD8A CDH2 CSF1R CXCR4 DERL1 DLG3 EDNRA EPHB4 ESAM EXTL3 F2R FGFR2 FZD2 GABBR1 GFRA2 IL10RB IL6ST INSR ITGA1 ITGA5 ITGA9 ITGAV ITGB1 ITGB2 LRP1 LRP6 MET MYLK NCAM1 NECTIN2 NEO1 NGFR NOTCH3 NRP1 NRP2 NRXN2 NTNG2 OGFR PDGFRB PTCH1 PTGFR PTH1R PTK7 PTPRF RPSA RTN4R SDC2 SDC4 SELPLG SORT1 TNFRSF14

Column: ADVS-12-2411752-s001.xlsx-Data_S23-Data_S23_DEGs_between_ESR1_SMC_ecotypes_and_DES_SMC_ecotypes
Genes (354): ACKR1 ACTA2 ACTB ACTG1 ACTG2 ACTN1 ADGRE5 ADIRF AEBP1 ANO1 ANXA5 AOPEP ARHGEF3 ATP2B4 ATP5F1A ATP5F1B ATP5F1E ATP5MC1 ATP5MC3 ATP5ME ATP5MF ATP5MG ATP5PO B4GALNT4 BEX3 BGN BST2 BTF3 C1QA C1QB CALM2 CALR CALU CANX CCL14 CCL21 CCND2 CCT3 CD24 CD74 CD81 CD99 CDH11 CDH13 CES1 CFL1 CHCHD2 CHD4 CHRDL2 CHST11 CKB CLDN5 CLIC4 CLSTN1 COL12A1 COL1A2 COL27A1 COL4A1 COL4A5 COMMD6 COPS9 COX4I1 COX6A1 COX6C COX7A2 COX7C CRABP2 CRIP1 CRMP1 CSDE1 CST3 CTNNB1 CTSL CXCL12 CYP1B1 DDX17 DDX5 DES DPP6 DSTN DYNLL1 ECM1 ECRG4 EDNRA EEF1A1 EGFL7 EIF1 EIF3K EIF4A1 EIF4A2 EIF4B EIF4G2 EMX2 ENG EPHB4 ESR1 EVL FABP5 FHL2 FKBP4 FN1 FTH1 FUS GAPDH GGT5 GJC1 GTF2I HINT1 HLA-DRB1 HNRNPA0 HNRNPA1 HNRNPA2B1 HNRNPA3 HNRNPAB HNRNPC HNRNPH1 HNRNPK HOXA10 HOXA11 HPCAL1 HSP90AA1 HSP90AB1 HSP90B1 HSPA5 HSPA8 HSPB6 IGFBP3 IGFBP4 IGFBP5 IGFN1 INMT IQGAP1 IRS1 ISOC1 ITGA7 ITGB1 ITM2B ITM2C ITPK1 KANK2 KCNG1 KCNMA1 KDELR2 KLHL13 LAMA4 LAPTM4A LDHB LONRF2 LRIG1 LTBP1 LTBP2 MAGED1 MAGED2 MAP3K20 MARCKSL1 MDH2 MFGE8 MICOS10 MMP11 MMP2 MMP23B MORF4L1 MORF4L2 MPRIP MRFAP1 MTPN MUSTN1 MYH11 MYL6 MYLK MZT2A MZT2B NAB2 NACA NAP1L1 NDN NDUFB1 NDUFB2 NDUFS5 NFIC NME2 NPM1 NPTN NREP NRXN2 NXN OLFML3 OSR2 OST4 PAGE4 PALLD PARK7 PARVA PBX1 PCBP2 PCOLCE PDIA6 PFDN5 PFN1 PFN2 PGAM1 PGR PGRMC1 PKDCC PLAC9 PLPP3 POLR2A PPIA PPP1CB PPP2R2C PRDX1 PRDX6 PRICKLE2 PSAP PSD PSMB1 PSMB4 PTK7 PTMA RACK1 RARRES2 RASL12 RBFOX2 RBP1 RNASE1 RPL10A RPL11 RPL12 RPL13A RPL14 RPL15 RPL17 RPL19 RPL21 RPL22 RPL23 RPL23A RPL24 RPL26 RPL27 RPL29 RPL3 RPL30 RPL31 RPL32 RPL34 RPL35A RPL36A RPL37 RPL37A RPL38 RPL39 RPL4 RPL41 RPL5 RPL6 RPL7 RPL9 RPLP0 RPLP2 RPRM RPS10 RPS12 RPS13 RPS14 RPS15A RPS16 RPS17 RPS18 RPS19 RPS20 RPS21 RPS23 RPS24 RPS25 RPS26 RPS27 RPS27A RPS29 RPS3A RPS4X RPS5 RPS6 RPS6KA4 RPS7 RPS8 RPSA SEC61B SEC61G SFRP1 SFRP4 SH3BGRL SKP1 SLC25A6 SMOC2 SNCG SND1 SNRPD2 SOX4 SPARCL1 SPON2 SQSTM1 SRSF3 SSR2 ST13 STAB1 STMN1 STRA6 SULF2 SUMO2 TAX1BP3 TCEAL4 TGM2 TIMP2 TMA7 TMED10 TMEM256 TMEM258 TMSB10 TNXB TOMM7 TPM1 TPSAB1 TPSB2 TPT1 TRIP6 TRMT112 TUBB TXN TXNIP UBA52 UBB UBC UQCR10 UQCR11 UQCRB UQCRH UQCRQ USP22 VASP VCAN VCL VCP VIM VWF WDR1 YWHAQ YWHAZ ZBTB38 ZCCHC12 ZFP36L1 ZMIZ1 ZNF185 ZNF516

Column: ADVS-12-2411752-s001.xlsx-Data_S26-Unnamed_6
Genes (2493): A1BG A2M ABCA1 ABCA3 ABCB8 ABI2 ACAA2 ACIN1 ACKR1 ACLY ACP1 ACSL5 ACTA2 ACTB ACTG1 ACTG2 ACTN1 ACTN4 ACTR10 ACTR1A ACTR2 ADAM10 ADAM11 ADAM12 ADAM9 ADAMTS16 ADAMTS9 ADAR ADD3 ADGRA2 ADGRA3 ADGRD1 ADGRE5 ADGRL2 ADH5 ADI1 ADIPOR1 ADIRF ADNP ADRA2C ADRM1 AEBP1 AFF4 AGR2 AGTR2 AHCY AHCYL1 AHNAK2 AIDA AIP AKIRIN2 AKR7A2 ALDH18A1 ALDH1A1 ALDH1A2 ALDH1A3 ALDH1B1 ALDH7A1 ALDOA ALKBH7 ALPL AMFR ANAPC11 ANAPC13 ANAPC4 ANAPC5 ANKRD11 ANKRD12 ANKRD17 ANO1 ANP32A ANP32B ANP32E ANTKMT ANTXR1 ANXA1 ANXA2 ANXA5 ANXA6 ANXA7 AOC3 AP3D1 AP3S1 APBB1 APBB2 APCDD1 APEX1 API5 APLP2 APOC1 APOD APP APRT AQP1 ARCN1 ARF1 ARF4 ARF5 ARF6 ARFGAP1 ARFGAP3 ARFRP1 ARGLU1 ARHGAP1 ARHGAP17 ARHGAP20 ARHGAP21 ARHGDIA ARHGEF12 ARID1A ARID1B ARID4B ARL1 ARL2 ARL2BP ARL5B ARL6IP1 ARL6IP4 ARLN ARMC10 ARMCX3 ARPC1A ARPC2 ARPC3 ARPC4 ARPC5 ARPP19 ARSD ASAH1 ASB2 ASPH ASPN ASRGL1 ATF3 ATF4 ATG12 ATG3 ATM ATMIN ATP1A1 ATP1B3 ATP2A2 ATP2B1 ATP2C1 ATP5F1A ATP5F1B ATP5F1C ATP5F1D ATP5F1E ATP5IF1 ATP5MC1 ATP5MC2 ATP5MC3 ATP5MF ATP5MG ATP5MJ ATP5MK ATP5PB ATP5PD ATP5PF ATP5PO ATP6AP2 ATP6V0B ATP6V0D1 ATP6V0E1 ATP6V1G1 ATRAID ATRX ATXN1 ATXN10 ATXN2 AURKAIP1 AXIN2 AZIN1 B2M B4GALT2 BAD BAG5 BANF1 BASP1 BAZ2B BBLN BCAP29 BCAR1 BCAT1 BCKDK BCL7C BCLAF1 BDH2 BEX3 BGN BIRC5 BLMH BLOC1S1 BLOC1S6 BLVRB BNC2 BNIP3L BOC BOD1 BOD1L1 BOK BOLA3 BOP1 BPNT2 BPTF BRD3 BRD7 BRD8 BRK1 BRWD1 BSDC1 BSG BST2 BTBD3 BTF3 BTF3L4 BTG1 BTG2 BTG3 BUB3 BZW1 C11orf58 C11orf68 C11orf96 C12orf57 C14orf119 C18orf32 C1QA C1QB C1QBP C1QTNF4 C1R C1S C1orf122 C1orf54 C3 C3orf70 C5orf15 C5orf24 C6orf62 C7 C9orf78 CABIN1 CACNA1C CACNA1D CACNA1G CACNA1H CACNB3 CACYBP CALB2 CALCOCO2 CALD1 CALM1 CALM2 CALR CALU CAMLG CAMTA1 CAND1 CANX CAP1 CAPRIN1 CAPS CAPZA1 CAPZA2 CAT CAV1 CAVIN1 CAVIN3 CBLN4 CBX1 CBX3 CBX5 CCAR1 CCDC107 CCDC124 CCDC14 CCDC170 CCDC25 CCDC80 CCDC85B CCDC88A CCL14 CCL21 CCL4 CCL4L2 CCN1 CCN2 CCN4 CCN5 CCNB1 CCNB1IP1 CCNC CCND2 CCNG1 CCNG2 CCNI CCNL1 CCNL2 CCS CCT2 CCT3 CCT4 CCT5 CCT6A CCT8 CCZ1 CD151 CD164 CD24 CD248 CD44 CD74 CD81 CDC123 CDC16 CDC20 CDC26 CDC34 CDC37 CDC42 CDC42EP1 CDC42EP2 CDC42EP3 CDC42EP4 CDCA7 CDH11 CDK1 CDK2AP1 CDK4 CDK6 CDKN2C CDON CDV3 CEBPB CEBPZ CELF1 CENPB CENPF CENPW CERCAM CERS2 CES1 CETN2 CFAP36 CFD CFDP1 CFI CGGBP1 CHCHD1 CHCHD10 CHCHD2 CHD3 CHD4 CHLSN CHMP1B CHMP3 CHMP5 CHMP6 CHP1 CHPF CHRDL1 CHRDL2 CHSY1 CHURC1 CIAO2A CIAO2B CILP CIRSR CISD3 CKAP2 CKAP4 CKAP5 CKB CKLF CKS1B CKS2 CLDN1 CLDN10 CLDN3 CLDN5 CLEC11A CLEC2B CLK1 CLMP CLNS1A CLPTM1L CLTA CLTB CLTC CLU CMBL CMC2 CMPK1 CMTM3 CMTM6 CNBP CNDP2 CNIH1 CNIH4 CNN1 CNN2 CNN3 CNOT1 CNOT7 CNPY2 COA4 COA8 COL12A1 COL14A1 COL16A1 COL18A1 COL1A1 COL1A2 COL27A1 COL3A1 COL4A2 COL4A6 COL5A1 COL5A2 COL6A2 COL6A3 COL7A1 COMMD6 COPA COPB1 COPB2 COPE COPG1 COPS2 COPS3 COPS5 COPS8 CORO1B COTL1 COX16 COX20 COX4I1 COX5A COX5B COX6A1 COX6C COX7A2L COX7B COX7C COX8A COXFA4 COXFA4L2 CPM CPNE2 CPSF6 CPXM1 CRABP2 CREB3 CREB3L2 CREBBP CREG1 CRELD1 CRIP1 CRIP2 CRISPLD2 CRK CRLS1 CRYAB CS CSDC2 CSDE1 CSE1L CSNK1A1 CSNK1E CSNK2B CSPG4 CSRP1 CSRP2 CST3 CSTB CTBP1 CTBP2 CTDSP2 CTNNA1 CTNNB1 CTSB CTSC CTSD CTXN1 CUEDC1 CUL4A CWC15 CXCL12 CXCR4 CYB5A CYB5B CYBA CYC1 CYCS CYFIP1 DAAM1 DAB2 DACT3 DAD1 DAPK3 DARS1 DAZAP2 DBI DBN1 DBNDD2 DBP DCAF7 DCBLD2 DCPH1 DCTD DCTN6 DDAH2 DDOST DDR2 DDX1 DDX17 DDX18 DDX21 DDX24 DDX39B DDX3X DDX42 DDX46 DDX5 DDX50 DECR1 DEK DENND2B DENR DES DGCR6L DGUOK DHFR DHRS4L2 DHRS7 DHX15 DHX36 DHX40 DHX9 DIO2 DIPK2A DIRAS1 DLG1 DLGAP4 DLX5 DMD DMPK DNAJA1 DNAJA2 DNAJB1 DNAJB11 DNAJB5 DNAJB6 DNAJC10 DNAJC15 DNAJC21 DNAJC7 DNAJC9 DNMT1 DNPH1 DOCK1 DPM1 DPM3 DPP6 DPY19L1 DPY30 DPYSL2 DPYSL3 DSTN DSTYK DTWD1 DTX1 DUSP1 DUSP2 DUSP6 DUT DYNC1H1 DYNC1I2 DYNC2LI1 DYNLL1 DYNLT1 EBNA1BP2 EBPL ECHS1 ECI2 ECM1 ECPAS ECRG4 ECSIT EDF1 EDN3 EDNRA EEF1A1 EEF1B2 EFEMP2 EFNB2 EGFL6 EGFL7 EGLN2 EGR1 EGR3 EHBP1L1 EHD1 EHD2 EHMT1 EI24 EID1 EIF1 EIF1AX EIF2A EIF2AK1 EIF2AK4 EIF2S2 EIF2S3 EIF3A EIF3D EIF3E EIF3F EIF3G EIF3H EIF3I EIF3J EIF3K EIF3L EIF3M EIF4A1 EIF4A2 EIF4A3 EIF4B EIF4E EIF4E2 EIF4EBP2 EIF4G1 EIF4G2 EIF4G3 EIF4H EIF5 EIF5B EIF6 ELAPOR1 ELAVL1 ELOB ELOC ELOF1 ELOVL5 EMC4 EMC7 EMID1 EMILIN1 EMILIN2 EMILIN3 EMP3 ENAH ENC1 ENG ENTPD1 ENTPD2 ENY2 EPB41L2 EPCAM EPDR1 EPHB4 EPRS1 ERBIN ERGIC2 ERH ERI3 ERP29 ERP44 ERRFI1 ESD ETFA ETFB ETNK1 ETS2 EVA1B EWSR1 EXTL2 EXTL3 F10 F13A1 F2R F3 FAAP20 FABP3 FADS2 FAH FAM107B FAM111A FAM120A FAM133B FAM174C FAM204A FAM32A FAM3A FAM89B FANCL FAP FARP1 FAU FBLIM1 FBLN1 FBN1 FBN2 FBXL15 FBXL22 FBXO21 FBXW5 FCGRT FEM1C FERMT2 FH FHL1 FHL2 FHL3 FILIP1L FIS1 FJX1 FKBP11 FKBP1A FKBP3 FKBP4 FKBP7 FKBP8 FKBP9 FLNA FLNC FLRT2 FMOD FN1 FNBP4 FNDC3A FNDC3B FNTA FOS FOSB FOXL2 FOXL2NB FOXM1 FOXP4 FRG1 FRZB FSCN1 FSTL1 FTH1 FUBP1 FUCA2 FUS FXR1 FXYD1 FXYD6 FYTTD1 G3BP1 G3BP2 GABRP GADD45G GADD45GIP1 GAL3ST3 GALNT1 GALNT4 GAPDH GAS1 GAS6 GASK1B GATA2 GCC2 GCSH GDE1 GDF11 GDF7 GDI2 GFPT1 GGCT GGH GGT5 GHITM GID8 GINM1 GIPC1 GJA1 GJC1 GLIPR1 GLO1 GLRX3 GLRX5 GLT8D1 GLUL GLYR1 GMPS GNAI3 GNAS GNB1 GNB2 GNG10 GNG11 GNG5 GNL3 GNLY GOLGA2 GOLGA3 GOLGA4 GOLGA7 GOLGB1 GOLM1 GOLM2 GOLPH3 GPAA1 GPBP1 GPC6 GPCPD1 GPM6B GPS1 GPX4 GPX7 GPX8 GRIK5 GRINA GRSF1 GSDMD GSE1 GSPT1 GSTP1 GTF2A2 GTF2H5 GTF2I GTF3A GTF3C4 GTF3C6 GUK1 H2AJ H2AX H2AZ1 H2AZ2 H3-3A H3-3B HACD3 HADHB HAND2 HAPLN2 HAT1 HAUS1 HBA2 HBB HBP1 HCFC1R1 HDAC1 HDAC2 HDAC5 HDDC2 HDGF HDGFL3 HEBP2 HECTD1 HEG1 HELLS HERPUD1 HES4 HEXB HEXIM1 HHIP HIF1A HIGD1A HIGD1B HIGD2A HIKESHI HINT1 HLA-DRB1 HLA-DRB5 HLA-E HM13 HMCN2 HMG20A HMGA1 HMGB1 HMGB2 HMGB3 HMGN1 HMGN2 HMGN3 HNRNPA0 HNRNPA1 HNRNPA1L3 HNRNPA2B1 HNRNPA3 HNRNPAB HNRNPC HNRNPD HNRNPDL HNRNPF HNRNPH1 HNRNPH2 HNRNPH3 HNRNPK HNRNPL HNRNPM HNRNPR HNRNPU HNRNPUL1 HOOK3 HOXA10 HOXA11 HOXA9 HOXD9 HP1BP3 HPCAL1 HPSE2 HS6ST1 HSBP1 HSD11B2 HSD17B4 HSF1 HSP90AA1 HSP90AB1 HSP90B1 HSPA1A HSPA1B HSPA2 HSPA4 HSPA5 HSPA8 HSPA9 HSPB1 HSPB2 HSPB7 HSPB8 HSPBP1 HSPD1 HSPE1 HSPG2 HSPH1 HTRA3 HYAL2 IAH1 ICMT ID1 ID2 ID3 ID4 IDH1 IER2 IER3IP1 IFI16 IFI27 IFI27L2 IFITM1 IFNGR1 IFT22 IFT25 IFT38 IFT57 IGBP1 IGF1 IGF2R IGFBP2 IGFBP3 IGFBP4 IGFBP5 IGFBP6 IGFN1 IK IKBIP IL17RB IL1R1 IL32 IL6ST ILF2 ILF3 ILK IMPDH2 INAFM1 INF2 INMT INPP5F INTS1 INTS11 IP6K2 IPO5 IPO7 IPO9 IQGAP1 IRAG1 IREB2 IRF2BP2 ISG15 ISOC1 ISOC2 ISYNA1 ITGA1 ITGA11 ITGA3 ITGA6 ITGA7 ITGAV ITGB1 ITGB8 ITM2C ITPK1 ITPKB ITPR2 IVNS1ABP JAK1 JAZF1 JKAMP JMJD8 JOSD2 JPH2 JPT1 JPT2 JTB JUN JUNB JUND JUP KARS1 KAT5 KCNG1 KCNH2 KCNK6 KCNMA1 KCNMB1 KDELR1 KDELR2 KDM1A KDM3B KDM5B KGD4 KHDRBS1 KHSRP KIAA1210 KIDINS220 KIF11 KIF20A KIF26B KIF5B KLF10 KLF4 KLF6 KLF9 KLHL24 KLHL9 KLK1 KMT2A KPNA2 KPNB1 KRT10 KRT13 KRT17 KRT18 KRT19 KRT8 KTN1 LAMA2 LAMA4 LAMB1 LAMB2 LAMC3 LAMP1 LAMP2 LAMTOR4 LAMTOR5 LANCL1 LAPTM4A LAPTM4B LARP1 LARP7 LARS1 LBH LDHA LDHB LEF1 LEFTY2 LEPROT LGALS1 LGALS3BP LGI4 LGMN LHFPL2 LHFPL6 LIMS1 LIMS2 LINGO1 LMAN1 LMNA LMNB2 LMO4 LMOD1 LONRF2 LOX LOXL1 LOXL2 LPP LRP1 LRPAP1 LRPPRC LRRC32 LRRC4B LRRC58 LRRC75A LSM14A LSM3 LSM4 LSM5 LSM7 LSM8 LTAP1 LTBP1 LTBP2 LTBP3 LTBP4 LTC4S LUC7L2 LUC7L3 LUM LY6E LYPLA1 LZTR1 M6PR MACROH2A1 MACROH2A2 MAEA MAF1 MAGED1 MAGOH MAGT1 MAN1A1 MANBAL MANF MAP1B MAP1LC3B MAP2K2 MAP2K6 MAP3K1 MAP3K20 MAP3K6 MAP4K4 MAP7D1 MAPK1 MAPK12 MAPK1IP1L MARCKS MARCKSL1 MATN2 MAZ MBD3 MBNL2 MBTPS1 MCAM MCCC2 MCL1 MCM2 MCM3 MCM4 MCM6 MCOLN3 MCRIP1 MCTS1 MCUR1 MDH1 MDM2 MEAF6 MED16 MED28 MED4 MEIS3 MESD MEST METAP1 METAP2 METRN METTL9 MEX3B MFAP4 MFAP5 MFGE8 MFSD2A MGAT1 MGP MGST1 MIA2 MIB1 MIB2 MICAL3 MICALL1 MICOS10 MICOS13 MID1IP1 MIDN MIF MIIP MIMS2 MKI67 MKLN1 MKRN1 MLF2 MLXIP MMADHC MME MMP11 MMP16 MMP23B MOB1A MOB2 MORF4L1 MORF4L2 MORN2 MOXD1 MPC2 MPLKIP MPRIP MRC2 MRFAP1 MRFAP1L1 MRGPRF MRPL12 MRPL17 MRPL20 MRPL23 MRPL28 MRPL3 MRPL32 MRPL33 MRPL42 MRPL47 MRPL51 MRPL52 MRPL54 MRPL57 MRPS15 MRPS16 MRPS18A MRPS21 MRPS33 MRPS34 MRPS6 MRTFA MSI2 MSRB1 MSRB2 MSRB3 MSX1 MT-ATP6 MT-ATP8 MT-CO1 MT-CO2 MT-CO3 MT-CYB MT-ND1 MT-ND2 MT-ND3 MT-ND4 MT-ND4L MT-ND5 MT1E MTDH MTHFD1 MTHFD2 MTIF3 MTPN MTR MTUS1 MUSTN1 MVD MVP MXD4 MXRA8 MYC MYDGF MYH10 MYH11 MYH9 MYL12A MYL12B MYL6 MYL9 MYLIP MYLK MYO1C MYO9B MYOCD MYOF MZT2A MZT2B N4BP2L2 NAA10 NAA20 NAA38 NAA50 NAALADL1 NACA NADK NALF1 NAMPT NAP1L1 NAPA NARS1 NASP NAXE NBDY NBL1 NCAM1 NCAPD2 NCBP2 NCOA4 NCOR1 NCS1 NDFIP1 NDRG2 NDUFA1 NDUFA10 NDUFA11 NDUFA12 NDUFA13 NDUFA2 NDUFA5 NDUFA6 NDUFAB1 NDUFB1 NDUFB2 NDUFB3 NDUFB4 NDUFB5 NDUFB6 NDUFB7 NDUFC1 NDUFC2 NDUFS1 NDUFS2 NDUFS4 NDUFS5 NDUFS6 NDUFS7 NDUFS8 NDUFV1 NECAP2 NECTIN2 NEDD8 NEK9 NENF NES NEURL1 NEXN NFATC2IP NFIA NFIC NFIX NFKB2 NICOL1 NID1 NIFK NIPA2 NIPSNAP1 NIPSNAP2 NKTR NLGN4X NME1 NME2 NME4 NMT2 NNMT NNT NOB1 NOL7 NOLC1 NONO NOP10 NOP56 NOP58 NOSIP NPC2 NPDC1 NPEPPS NPLOC4 NPM1 NPR2 NPTN NR1H2 NR2F2 NR4A1 NRAS NRBP1 NREP NRP1 NRP2 NRXN2 NSA2 NSD2 NSD3 NT5C NT5E NUBP2 NUCB1 NUCKS1 NUCLEOLIN NUDCD3 NUDT21 NUDT5 NUFIP2 NUMA1 NUPR1 NUSAP1 NUTF2 NXN OAF OAT OCIAD1 OCIAD2 OGT OLA1 OLFM1 OLFML2B ORMDL1 OSBPL9 OSR1 OSR2 OST4 OSTC OSTF1 OXA1L P2RY14 P3H3 P4HA2 PA2G4 PABPC1 PABPC4 PABPN1 PACSIN3 PAFAH1B1 PAGE4 PAICS PAIP1 PAIP2 PAK2 PAM PAMR1 PAPLN PAPOLA PAPSS1 PARK7 PARM1 PARP1 PARVA PAXX PBX1 PBXIP1 PCBD1 PCBP1 PCBP2 PCDH18 PCLAF PCM1 PCNA PCNP PCNX4 PCOLCE PCSK1N PCSK5 PDAP1 PDCD2 PDCD4 PDCD5 PDCD6 PDCD6IP PDGFRA PDIA3 PDIA4 PDIA6 PDLIM1 PDLIM2 PDLIM3 PDLIM4 PDLIM5 PDLIM7 PDS5A PDS5B PDXDC1 PDZD4 PDZD8 PDZRN3 PEBP1 PELI1 PEMT PENK PFDN2 PFDN4 PFDN5 PFKP PFN1 PGAM1 PGD PGK1 PGM5 PGR PGRMC1 PGRMC2 PHB1 PHB2 PHF10 PHF14 PHF3 PHIP PHLDA1 PHLDA3 PHLDB1 PHPT1 PHYHIP PI15 PICALM PIEZO1 PIGR PIGT PIK3R1 PIK3R2 PIK3R3 PIN1 PIN4 PIP5K1B PKD1 PKN1 PLAC9 PLAT PLAU PLD3 PLEC PLEKHA5 PLEKHB2 PLEKHO1 PLGRKT PLIN2 PLIN4 PLK2 PLN PLP2 PLPP1 PLPP5 PLTP PLVAP PLXDC1 PLXNB1 PMEPA1 PMPCB PMVK PNISR PNMA1 PNN PNRC1 PNRC2 PODN POLD4 POLR1D POLR1F POLR2B POLR2E POLR2F POLR2K POLR2L POLRMT POMGNT2 POMP PON2 PPA1 PPA2 PPHLN1 PPIA PPIB PPIC PPIG PPP1CB PPP1CC PPP1R10 PPP1R12B PPP1R12C PPP1R14A PPP2CA PPP2R5C PPP4R2 PPP4R3B PPT1 PRC1 PRCP PRDM1 PRDX1 PRDX3 PRDX4 PRDX5 PREB PRELP PRICKLE1 PRKAR1A PRKCA PRKD1 PRKD3 PRKDC PRKRA PRMT1 PRMT2IP PRP4K PRPF38B PRPF40A PRPF8 PRRC1 PRRC2A PRRC2B PRRC2C PRRX1 PRSS12 PRSS23 PRTFDC1 PRUNE2 PRXL2A PSAP PSD PSIP1 PSMA1 PSMA2 PSMA3 PSMA4 PSMA5 PSMA6 PSMA7 PSMB1 PSMB2 PSMB4 PSMB5 PSMB6 PSMB8 PSMC2 PSMC3 PSMC6 PSMD1 PSMD6 PSMD7 PSMG1 PSMG2 PTBP1 PTBP3 PTCH1 PTEN PTGDS PTGER3 PTGES2 PTGES3 PTGIS PTGR1 PTGR3 PTK7 PTMA PTMS PTN PTOV1 PTP4A2 PTP4A3 PTPA PTPN13 PTRHD1 PTTG1 PUM1 PUM2 PWWP3A PXDN PYGB PYURF QKI QPCT QPRT QSER1 QSOX1 RAB10 RAB11A RAB13 RAB14 RAB18 RAB1A RAB2A RAB34 RAB5A RAB5IF RAB7B RABAC1 RAC1 RACK1 RAD21 RAD23B RALY RAMP1 RAMP3 RAN RANBP1 RANBP2 RAP2B RAPGEF1 RARRES2 RARS1 RASD1 RASGRP2 RASL12 RB1 RBBP4 RBBP6 RBBP7 RBIS RBM12 RBM15B RBM17 RBM25 RBM26 RBM3 RBM38 RBM39 RBM4 RBM42 RBM8A RBMS1 RBMX RBP1 RBP7 RBPMS2 RBX1 RCC1 RCC2 RCN1 RCN2 RDH11 RDX REC8 REEP2 REM1 RERG REST REV3L REX1BD RGL1 RGMA RGS2 RHEB RHOA RHOB RHOBTB3 RHOC RHOQ RHOT2 RIN3 RNASEH2C RNASET2 RND3 RNF114 RNF130 RNF144A RNF145 RNF220 RNF7 RNH1 RNPEPL1 RNPS1 ROMO1 RORB RPA1 RPA3 RPAIN RPL10A RPL11 RPL12 RPL13A RPL14 RPL15 RPL17 RPL18 RPL18A RPL19 RPL21 RPL22 RPL22L1 RPL23 RPL23A RPL24 RPL26 RPL26L1 RPL27 RPL27A RPL28 RPL29 RPL30 RPL31 RPL32 RPL34 RPL35A RPL36A RPL36AL RPL37 RPL37A RPL38 RPL39 RPL4 RPL41 RPL5 RPL6 RPL7 RPL7A RPL7L1 RPL9 RPLP0 RPLP1 RPLP2 RPN1 RPN2 RPP21 RPRM RPS10 RPS12 RPS13 RPS14 RPS15 RPS15A RPS16 RPS17 RPS18 RPS19 RPS19BP1 RPS2 RPS20 RPS21 RPS23 RPS24 RPS25 RPS26 RPS27 RPS27A RPS27L RPS28 RPS29 RPS3 RPS3A RPS4X RPS6 RPS6KA4 RPS6KB2 RPS7 RPS8 RPS9 RRAD RRAGA RRAS RRM1 RRM2 RSL1D1 RSL24D1 RSPO1 RSPO3 RSRC2 RSRP1 RTF1 RTN3 RTN4 RTRAF RUNX1T1 RWDD1 RYBP RYK S100A11 S100A13 S100A16 S100A6 SAE1 SAFB2 SALL1 SAMD1 SAMHD1 SAP18 SAR1A SARAF SARNP SAT1 SCAF11 SCAND1 SCARA3 SCARB2 SCARF2 SCFD1 SCG5 SCGB1D2 SCGB2A1 SCP2 SDC2 SDC4 SDCBP SDHC SDHD SDK1 SDK2 SEC11A SEC13 SEC14L1 SEC22B SEC23A SEC24D SEC31A SEC61A1 SEC61B SEC61G SEC62 SEC63 SEL1L SELENOF SELENOM SELENOO SELENOP SELENOS SELENOT SELENOW SEM1 SEMA3B SEMA5A SENP6 SEPTIN11 SEPTIN2 SEPTIN7 SERBP1 SERF2 SERINC1 SERINC2 SERP1 SERPINA5 SERPINF1 SERPING1 SERPINH1 SESN3 SET SF1 SF3A3 SF3B1 SF3B3 SF3B5 SF3B6 SFPQ SFRP1 SFRP4 SFRP5 SGCA SGPL1 SGPP1 SGTA SH3BGRL3 SH3GLB1 SH3PXD2A SHARPIN SHC2 SHISA6 SHISAL1 SIGIRR SIL1 SIPA1 SIPA1L1 SIRT2 SIVA1 SKA2 SKIC3 SKIC8 SKP1 SLBP SLC12A2 SLC16A1 SLC25A11 SLC25A3 SLC25A36 SLC25A5 SLC25A6 SLC26A7 SLC2A4 SLC2A8 SLC38A10 SLC39A10 SLC39A13 SLC39A3 SLC39A6 SLC39A9 SLC40A1 SLC44A1 SLC5A3 SLC6A8 SLC71A2 SLC7A1 SLF2 SLFN5 SLIRP SLITRK6 SLMAP SLU7 SMAD2 SMAD5 SMARCA1 SMARCA2 SMARCA4 SMARCA5 SMARCC1 SMARCC2 SMARCE1 SMC3 SMC4 SMG5 SMIM14 SMIM22 SMIM26 SMIM30 SMOC2 SMS SMTN SMYD2 SNAI2 SNAPC2 SNCAIP SNCG SNED1 SNRPB2 SNRPD1 SNRPD2 SNRPD3 SNRPE SNRPF SNRPG SNU13 SNX17 SNX2 SNX3 SNX5 SOD1 SOD3 SON SORBS1 SORBS3 SORL1 SOX17 SOX4 SP1 SP3 SPAG9 SPARC SPARCL1 SPATS2L SPCS1 SPCS2 SPEG SPG21 SPIN1 SPINT2 SPON1 SPON2 SPOP SPP1 SPPL2A SPPL3 SPRED1 SPRY1 SPSB1 SPSB3 SPTLC1 SPTLC2 SREBF2 SREK1 SRI SRP14 SRP19 SRP68 SRP72 SRP9 SRPRA SRPRB SRPX SRRM1 SRSF1 SRSF10 SRSF11 SRSF2 SRSF3 SRSF4 SRSF5 SRSF6 SRSF7 SRSF9 SSB SSBP1 SSC5D SSNA1 SSR1 SSR2 SSR3 SSRP1 SSU72 ST13 ST6GAL2 ST6GALNAC6 STAG2 STARD10 STARD3NL STARD7 STAT3 STAU1 STMN1 STMP1 STRAP STT3A STT3B STX18 SUB1 SUDS3 SUGP2 SULF1 SULF2 SUMO1 SUMO2 SUMO3 SUN2 SUPT16H SURF4 SUZ12 SVBP SVIL SYAP1 SYF2 SYNCRIP SYNPO SYNPO2 SYT11 TAB2 TACC1 TACC3 TAF1D TAF7 TAF9 TAGLN TAGLN2 TAP1 TARDBP TARS1 TAX1BP1 TBC1D1 TBCA TBL1XR1 TBX2 TBX3 TCAF1 TCEA1 TCEAL4 TCEAL7 TCEAL8 TCEAL9 TCF12 TCF23 TCF3 TCF4 TCF7 TCIRG1 TCP1 TCTN1 TCTN3 TEAD1 TEAD2 TEAD3 TES TFDP1 TFG TFPI2 TGFB1I1 TGFBI TGIF1 TGM2 TGOLN2 THBS4 THOC2 THOC7 THY1 TIA1 TIAL1 TIMM13 TIMM17A TIMM8B TIMMDC1 TIMP1 TIMP3 TINAGL1 TIPE3 TIPRL TK1 TLE1 TLE2 TLE4 TLE5 TLN1 TM9SF1 TM9SF2 TM9SF3 TM9SF4 TMA7 TMBIM4 TMBIM6 TMCO1 TMED10 TMED2 TMED4 TMED7 TMEFF1 TMEM101 TMEM106B TMEM106C TMEM132B TMEM132C TMEM14B TMEM14C TMEM160 TMEM165 TMEM167A TMEM184B TMEM196 TMEM200A TMEM200B TMEM230 TMEM258 TMEM259 TMEM263 TMEM33 TMEM50A TMEM54 TMEM59 TMEM87B TMEM98 TMOD3 TMPO TMSB10 TMSB15A TMSB4X TMT1A TMX1 TNC TNFRSF10B TNFRSF12A TNFRSF21 TNKS2 TNPO1 TNS1 TNXB TOB2 TOMM20 TOMM5 TOMM6 TOP1 TOP2A TOP2B TOR1AIP2 TP53BP1 TP53INP1 TPBG TPGS1 TPGS2 TPI1 TPM1 TPM2 TPM3 TPM4 TPR TPRKB TPSAB1 TPSB2 TPST1 TPT1 TPX2 TRA2A TRA2B TRAK1 TRAM1 TRAPPC5 TRIB2 TRIM22 TRIM44 TRIM47 TRIOBP TRIP12 TRMT112 TRMT61A TSC22D1 TSHZ1 TSHZ3 TSLIG1 TSLIG3B TSN TSPAN1 TSPAN14 TSPAN18 TSPAN3 TSPAN4 TSPAN6 TSPO TSPYL1 TSR3 TSSC4 TTC3 TTYH3 TUBA1A TUBA1B TUBA1C TUBB TUFM TUG1 TUNAR TUSC3 TUT4 TWF1 TWF2 TWIST1 TWIST2 TWSG1 TXN TXNDC12 TXNDC17 TXNDC5 TXNIP TXNL1 TYMP TYMS TYRO3 U2SURP UBA2 UBA3 UBA52 UBA7 UBAC1 UBAP2L UBB UBE2A UBE2B UBE2C UBE2D2 UBE2D3 UBE2E3 UBE2H UBE2I UBE2J1 UBE2K UBE2L3 UBE2M UBE2N UBE2Q2 UBE2R2 UBE2S UBE2V1 UBE2V2 UBE3A UBE4B UBFD1 UBL5 UBP1 UBTD2 UBTF UBXN4 UBXN6 UFC1 UFM1 UGDH UGGT1 UNC45A UPF3A UQCR10 UQCR11 UQCRB UQCRC1 UQCRC2 UQCRFS1 UQCRH UQCRQ USO1 USP10 USP22 USP33 USP8 USP9X VAMP2 VAMP5 VAPA VARS1 VASP VCAN VCL VCP VDAC1 VDAC2 VDAC3 VEGFB VIM VKORC1 VMP1 VPS13B VPS28 VPS29 VPS35 VPS4B VPS51 VSIR VTI1B VWA1 VWC2 WAC WASF2 WASHC1 WASHC3 WASL WBP11 WDR1 WDR13 WDR26 WDR77 WDR81 WDR82 WFDC1 WFDC2 WFS1 WLS WNK1 WNT2 WNT2B WNT4 WNT5A WSB1 WT1 WTAP WTIP XAF1 XBP1 XIAP XPC XPO1 XRCC5 XRN2 YAP1 YBX1 YBX3 YIPF4 YIPF5 YME1L1 YTHDF2 YWHAB YWHAE YWHAH YWHAQ YWHAZ YY1 ZBED11 ZBTB20 ZBTB44 ZBTB47 ZBTB8A ZC3H13 ZC3H15 ZCCHC12 ZCRB1 ZDHHC14 ZDHHC20 ZEB1 ZEB2 ZER1 ZFAND5 ZFAND6 ZFP36 ZFP36L1 ZFP36L2 ZFR ZFYVE21 ZHX1 ZKSCAN1 ZMAT2 ZMAT3 ZMIZ1 ZMYM2 ZMYND8 ZNF146 ZNF207 ZNF217 ZNF219 ZNF22 ZNF292 ZNF358 ZNF516 ZNF532 ZNF580 ZNF638 ZNF664 ZNF704 ZNF706 ZNF711 ZNF770 ZNF771 ZNHIT1 ZNHIT3 ZYG11B ZYX
